Paper: PMC12812274
Source: Rummagene, which extracts columns of genes from supplementary tables. Genes are given as human symbols even where the study used another organism, and not in the table's order.

Column: peerj-14-20370-s003.docx-0-Contained_typical_shared; peerj-14-20370-s004.docx-0-Contenus_typiques_partagés
Genes (5): C7, C3, C5, C4A, C6
